Paper: PMC5361837 (part 1 of 2)
Source: Rummagene, which extracts columns of genes from supplementary tables. Genes are given as human symbols even where the study used another organism, and not in the table's order.

Column: 12864_2017_3639_MOESM3_ESM.docx-0-Unnamed_0
Caption: 6 (SCAT) to 11 genes (muscle, liver and PRAT) in each tissue (Additional file **3**)  Comparison between microarrays and qPCR for target genes. (DOCX 26 kb)
Genes (29): ABCF1, B4GALT5, CEBPB, FAAH, GALNT1, GPX3, IRF1, MAN2C1, ME1, MTSS1, MYC, MYOD1, NFE2L2, NFKBIA, NFYB, NLRC5, NRF1, OAZ3, PPARA, PPARD, PPARG, PPP1R1A, RARA, RUNX1T1, SMARCA1, SOD2, SREBF2, STAM2, YME1L1

Column: 12864_2017_3639_MOESM7_ESM.docx-0-Gene_symbol
Caption: tissues. The genes encoded by DEP having the highest correlation with Dim1 (r > |0.**7**)  Top molecular contributors to RFI difference across tissues as indicated a multiple factor analysis (MFA). (DOCX 28 kb)
Genes (39): CD40, CFAP418, CTSC, CYB561A3, DST, HEATR4, HLA-A, HLA-B, ILRUN, KLHL27, LRCH1, LZTFL1, MLX, MRPL9, MTHFS, MUTYH, N4BP2, NMI, NTN1, ORC4, PCIF1, PGPEP1, PHYH, PIGL, PIKFYVE, PLA2G12A, POLR3H, PSEN1, RPL14, RPL6, SLCO2B1, SMIM7, SMYD3, TACC1, TFB1M, TMEM181, UQCRB, USP33, ZNF174

Column: 12864_2017_3639_MOESM2_ESM.xlsx-Feuil1-Additional_file_2_Lists_of_genes_differentially_expressed_between_pigs_from_the_low_or_high_RFI_lines_in_muscle_liver_and_two_adipose_tissues
Caption: file 1. The lists of DEG are provided tissue by tissue in Additional file **2**  Lists of genes differentially expressed between pigs from the low or high RFI lines in muscle, liver and two adipose tissues. (XLSX 366 kb)
Genes (2372): AACS, AAMDC, ABCA1, ABCA2, ABCB7, ABCC9, ABCF1, ABHD18, ABHD5, ABI2, ABI3, ABLIM1, ABLIM2, ABR, ABT1, ABTB2, ACAA2, ACACB, ACAD10, ACAD8, ACADVL, ACAN, ACE, ACIN1, ACO2, ACOT4, ACOT8, ACOX1, ACP4, ACP5, ACSL1, ACSL3, ACSM3, ACTL9, ACTN4, ACTR1A, ACTR3, ACVR1, ACVR2A, ACVR2B, ADA2, ADAM17, ADAM19, ADAM23, ADAM9, ADAMTS10, ADAMTS14, ADAMTS5, ADAMTS6, ADAMTS9, ADCK5, ADCY4, ADCY9, ADCYAP1R1, ADD3, ADGRA3, ADGRF1, ADM, ADM5, ADORA2A, ADPGK, ADSL, ADSS2, AFDN, AFF2, AFF3, AFF4, AFG1L, AFG2B, AGBL3, AGL, AGPAT3, AGTR1, AHCY, AHCYL2, AHNAK, AHR, AIFM2, AIG1, AIM2, AIMP1, AK1, AK3, AKAP12, AKAP4, AKAP8L, AKAP9, AKR1A1, AKR1B1, ALCAM, ALDH2, ALDOA, ALG5, ALKBH3, ALPK1, ALS2CL, AMBN, AMH, AMMECR1, AMOT, AMOTL1, AMOTL2, AMPD2, AMT, ANAPC11, ANAPC16, ANAPC7, ANG, ANGEL1, ANGPTL2, ANGPTL4, ANKH, ANKHD1-EIF4EBP3, ANKRD13D, ANKRD33B, ANKRD39, ANKRD40, ANKRD9, ANO10, ANO5, ANOS1, ANXA1, ANXA2, ANXA4, ANXA5, ANXA7, AP2M1, AP5M1, APIP, APLP2, APP, APPL1, AQP1, AQP3, AQP4, ARAP1, ARFGAP1, ARFGEF1, ARFIP1, ARHGAP11A, ARHGAP21, ARHGAP30, ARHGAP36, ARHGEF10L, ARHGEF11, ARHGEF18, ARHGEF2, ARHGEF7, ARID4A, ARID5B, ARK2N, ARL3, ARL4C, ARL6, ARMH3, ARPC1A, ARPC1B, ARPC4, ARPP21, ARRB2, ARSA, ASAP3, ASB1, ASB15, ASCL4, ASH1L, ASIC1, ASPHD2, ASTN2, ATG101, ATG16L2, ATG4D, ATG7, ATIC, ATP11B, ATP13A2, ATP1A4, ATP1B1, ATP1B3, ATP2A1, ATP2A2, ATP2B2, ATP5MC2, ATP6AP2, ATP6V0D1, ATP6V1G2, ATP7A, ATPAF2, ATRX, ATXN2L, AUP1, AURKC, AVEN, AVPR1A, B2M, B3GALT4, B3GAT3, B4GALT5, B9D2, BACC1, BBLN, BBS1, BCAP29, BCAS4, BCAT1, BCL10, BCL2, BCL9L, BCO2, BCOR, BECN1, BEND5, BEST2, BHLHE22, BICC1, BID, BIN1, BLCAP, BLNK, BMP4, BMPER, BMPR1A, BNC2, BNIP3L, BOLA3, BPHL, BRMS1L, BSCL2, BST2, BTBD1, BTBD2, BTBD8, BTG3, BTK, BTN2A2, BYSL, C10orf88, C14orf119, C14orf39, C19orf44, C19orf47, C1QB, C1QC, C1QTNF3, C1orf56, C2, C21orf91, C3, C4BPA, C5orf22, C6orf62, C6orf89, CA11, CA3, CA4, CAB39, CACNA1G, CACNA2D1, CACUL1, CADM2, CALHM2, CALY, CAMK1, CAMKK1, CAMSAP1, CAPN2, CAPN3, CAPNS1, CARF, CARM1, CARS1, CASP1, CASP5, CASQ2, CAST, CATSPERG, CAVIN1, CBLB, CBR4, CBX4, CBX5, CCAR1, CCDC141, CCDC17, CCDC28A, CCDC43, CCDC47, CCDC69, CCDC71L, CCDC93, CCER1, CCHCR1, CCL13, CCL17, CCL2, CCL25, CCL4, CCL8, CCNA1, CCNB2, CCNDBP1, CCNK, CCR1, CCR5, CCSER1, CCSER2, CCT5, CD14, CD163, CD180, CD1A, CD1E, CD2BP2, CD302, CD40, CD47, CD48, CD53, CD58, CD68, CD81, CD82, CD83, CD86, CD9, CD99, CDADC1, CDC27, CDC37L1, CDC40, CDC42EP3, CDC42EP4, CDC50B, CDH1, CDH13, CDH15, CDH23, CDH3, CDK13, CDK2, CDK5, CDK5RAP1, CDK6, CDKAL1, CDKN1A, CDYL2, CEACAM19, CEBPD, CEBPZ, CELSR1, CELSR3, CEMIP2, CENPB, CEP170, CEP350, CEP57, CEP85, CEP95, CERCAM, CERT1, CETN2, CETN3, CFAP206, CFAP418, CFAP68, CFAP70, CFH, CFI, CFL1, CFP, CGRRF1, CHADL, CHCHD10, CHCHD2, CHD1, CHD2, CHGB, CHIA, CHLSN, CHML, CHRNA1, CIAO2B, CIB2, CILP, CIMAP1C, CIT, CITED1, CITED4, CIZ1, CKM, CKS2, CLCC1, CLCN3, CLDN18, CLDN2, CLDN7, CLEC2B, CLEC4G, CLIC4, CLIC5, CLIP1, CLK4, CLPTM1, CLSTN3, CLTB, CLU, CMBL, CMC4, CMPK2, CMTM6, CMTM7, CNDP2, CNIH4, CNPPD1, COL12A1, COL14A1, COL1A1, COL1A2, COL21A1, COL3A1, COL4A1, COL5A2, COL6A5, COL7A1, COLGALT1, COMP, COMT, COP1, COPB2, COPS5, COPS6, COQ3, COQ5, COQ7, CORO1C, COX4I2, COX6A1, COX6B1, COX7C, CPEB2, CPEB4, CPLANE1, CPNE2, CPSF3, CRADD, CRAMP1, CRIM1, CROT, CRYZL1, CSDE1, CSF1R, CSK, CSN2, CSNK1A1, CSNK2B, CSPG4, CSPP1, CSRNP2, CSRNP3, CSRP2, CST2, CST3, CST4, CSTF1, CSTPP1, CTHRC1, CTNS, CTSB, CTSC, CTSD, CTSH, CTSK, CTSS, CTSW, CTSZ, CTTNBP2NL, CUEDC2, CUL5, CUL9, CUTA, CWF19L2, CX3CR1, CXCL16, CXXC4, CYB561A3, CYB5B, CYB5R3, CYBA, CYBB, CYCS, CYP4F11, CYP51A1, CYP7B1, CYSTM1, CYTH4, CZIB, DAB2, DAD1, DALRD3, DBI, DBNDD2, DBP, DCAF11, DCAF13, DCAF17, DCAF5, DCAKD, DCLK1, DCUN1D2, DDA1, DDR1, DDRGK1, DDX1, DDX20, DDX54, DDX59, DECR1, DEFB4A, DELE1, DENND1B, DERL1, DERL3, DESI1, DESI2, DGKD, DGKI, DHCR24, DHDDS, DHDH, DHRS1, DHRS11, DHRS7C, DHX16, DIAPH1, DIAPH3, DLAT, DLL3, DMAC1, DMAC2L, DMD, DMRT2, DMTF1, DMXL1, DNAH7, DNAJA2, DNAJB12, DNAJC1, DNAJC25-GNG10, DNAJC30, DNAJC7, DNASE2, DNMBP, DNMT1, DNPEP, DNPH1, DNTTIP2, DOC2B, DOCK11, DOCK5, DOP1A, DOP1B, DPF2, DPF3, DPH1, DPH3, DPPA5, DPY30, DPYD, DSE, DST, DTL, DTX1, DTX2, DTX3, DUS2, DUSP14, DUSP26, DUSP3, DVL2, DYNC1I1, DYNC1I2, DYNC1LI2, DYNC2H1, DYNLL1, DYNLRB1, DYRK2, DYRK3, DZIP1, E2F1, E2F2, E2F3, EBAG9, EBI3, ECHS1, ECPAS, EDEM1, EEA1, EEF1A1, EEF1A2, EEF1D, EEF1G, EEF2, EEFSEC, EFCAB11, EFHD2, EFNA4, EFNB2, EHD1, EHMT1, EI24, EIF1AX, EIF1B, EIF2A, EIF2AK4, EIF2B3, EIF2B4, EIF2S2, EIF3E, EIF3F, EIF3H, EIF3I, EIF3K, EIF4A2, EIF4B, EIF5, ELAC2, ELF3, ELMOD3, ELOVL1, ELOVL5, ELP1, EMC8, EMC9, EMID1, EMP3, EN2, ENDOD1, ENO3, ENPP1, ENTPD2, EPAS1, EPB42, EPDR1, EPHA5, EPHX1, EPN1, EPN2, EPRS1, EPS8, ERAP1, ERCC1, ERCC8, ERICH4, ERP44, ESF1, ESR1, ESYT2, ETS2, ETV6, EVI2A, EWSR1, EXD3, EXOC3L4, EXOC5, EXOC7, EXOC8, EXOSC9, EZH1, F13A1, F2RL2, F3, F5, FABP4, FADD, FADS6, FAF2, FAM107B, FAM111B, FAM171B, FAM174A, FAM180A, FAM185A, FAM193B, FAM204A, FAM20A, FAM216A, FAM216B, FAM234B, FAM24A, FAM81B, FAM8A1, FAN1, FANCE, FANCG, FARS2, FAS, FAU, FBLL1, FBLN1, FBLN2, FBN3, FBP1, FBP2, FBXL4, FBXL5, FBXO22, FBXO31, FBXO32, FBXO45, FBXO7, FBXO9, FBXW4, FCER1G, FCGR1A, FCGR2B, FCGR3B, FCGRT, FCN2, FCRL2, FECH, FER1L5, FGF11, FGF14, FGL2, FHIT, FIBIN, FIGNL2, FITM1, FKBP10, FKBP3, FKBP8, FLI1, FLOT1, FLRT2, FLT1, FLVCR2, FN3K, FNBP4, FNDC1, FNDC3B, FOLH1, FOLR1, FOXN3, FOXP2, FRA10AC1, FRMD4A, FRMD8, FRY, FSAF1, FSD1, FUBP1, FUCA2, FUNDC2, FUOM, FXR1, FXYD2, FXYD6, FYTTD1, FZD6, GABARAP, GABARAPL1, GABBR1, GADD45A, GADD45B, GADD45G, GADD45GIP1, GALM, GALNT1, GALNT16, GALNT18, GALNT5, GAPDH, GAPDHS, GATA3, GATAD2B, GATM, GCDH, GCM1, GCNT1, GDAP2, GEM, GFRA1, GGTA1, GHDC, GHR, GIMAP7, GJA1, GK5, GKAP1, GLI2, GLIS2, GLRX, GLRX3, GMDS, GMIP, GNAI2, GNAI3, GNAQ, GNG10, GNL1, GOLGA1, GOLGA4, GOLGA5, GOLM2, GON4L, GORASP1, GOSR1, GOSR2, GPALPP1, GPATCH1, GPATCH11, GPM6B, GPNMB, GPR135, GPR157, GPR176, GPR183, GPR68, GPRC5C, GPSM3, GPX3, GRAMD4, GREB1L, GRHPR, GRK5, GRN, GRSF1, GSK3A, GSK3B, GSN, GSTK1, GSTM1, GSTM3, GSTZ1, GTF3C6, GUCA2A, GUCY1A2, GUF1, GUSB, GZMM, H1-0, H2AC6, H2AZ1, H2BC5, HACD2, HADH, HAPLN3, HAPLN4, HBS1L, HCK, HCN3, HCRT, HDAC7, HEATR1, HEATR4, HEATR5B, HEBP1, HECA, HECTD3, HECTD4, HECW2, HELQ, HEMK1, HEPACAM, HERC1, HERC2, HEXB, HEY1, HFE, HINT3, HIP1R, HIVEP1, HK1, HK2, HK3, HLA-A, HLA-B, HLA-C, HLA-DOB, HLA-DRB3, HLF, HMCES, HMG20A, HMGA1, HMGB1, HMOX1, HNRNPC, HNRNPD, HNRNPH3, HOOK3, HOPX, HP1BP3, HPCAL1, HRH1, HRK, HSD11B1, HSD17B11, HSD17B4, HSD3B1, HSD3B7, HSDL2, HSF2BP, HSF4, HSPA12A, HSPA9, HSPB3, HSPE1, HTATIP2, HTR3A, HTRA1, HYAL1, HYAL2, HYKK, ICA1L, ICAM2, ICE2, ICOS, ID3, IDE, IDH3G, IER5L, IFFO2, IFI30, IFIT5, IFNA5, IFNAR1, IFNGR1, IFT52, IGBP1, IGF1, IGF1R, IGF2BP2, IGFBP5, IGSF1, IGSF6, IKBIP, IKBKB, IKZF4, IL10, IL10RA, IL12RB2, IL13RA1, IL17RB, IL18, IL2RG, IL4R, IL5RA, ILKAP, ILRUN, IMPA1, IMPA2, IMPACT, INO80C, INPP4B, INPP5F, INS-IGF2, INSR, INTS14, INTS4, IP6K2, IPCEF1, IPO5, IPO8, IQGAP2, IQSEC2, IRAK1, IRAK1BP1, IRAK2, IRAK4, IRF2BP2, IRF5, IRF9, IRS2, IRX2, ISOC1, ITCH, ITGA9, ITGAV, ITGB2, ITGB6, ITM2B, ITM2C, ITPK1, ITSN1, IVNS1ABP, IWS1, JAK2, JPH4, KANK1, KANSL1L, KARS1, KAT2B, KAT8, KATNAL1, KBTBD3, KBTBD7, KCMF1, KCNAB3, KCND1, KCNE1, KCNG2, KCNH2, KCNJ2, KCNJ8, KCNMA1, KCTD12, KCTD3, KCTD9, KDM6A, KDM6B, KHDRBS3, KIAA1217, KIDINS220, KIF13A, KIF13B, KIF21A, KIN, KIRREL2, KLC2, KLC4, KLF10, KLF4, KLF6, KLF9, KLHDC10, KLHDC8B, KLHL13, KLHL22, KLHL27, KLHL31, KLHL41, KMT5B, KPNA2, KPNA3, KPNA4, KRIT1, KRR1, KRT6B, KRT85, KRTCAP2, KTN1, KYAT3, L1CAM, L2HGDH, L3MBTL2, LACC1, LALBA, LAMA5, LAMB3, LAMTOR4, LAMTOR5, LAP3, LARP6, LARS1, LATS1, LCN1, LCOR, LCORL, LDB3, LDLRAD3, LENG1, LGALS1, LGALS3, LGALS8, LGALS9, LGALSL, LGI3, LGMN, LHFPL2, LIG3, LIMCH1, LIMD1, LIMD2, LIMS1, LIN54, LIPA, LIPE, LITAF, LIX1L, LNPEP, LONP2, LOX, LPIN1, LRATD1, LRATD2, LRCH1, LRCH4, LRMDA, LRP12, LRRC1, LRRC17, LRRC41, LRRFIP2, LST1, LTA, LTB, LTBP2, LTBP4, LTO1, LY6D, LY6G6C, LY6H, LY86, LY96, LYN, LYZ, LZTFL1, M6PR, MACO1, MACROD1, MADCAM1, MAFB, MAFK, MAGEL2, MAGOHB, MAL, MAN1A1, MAN2A2, MANF, MANSC1, MAP1A, MAP1B, MAP2K1, MAP2K3, MAP2K6, MAP3K20, MAP4K3, MAP4K5, MAPK14, MAPK6, MAPKAPK3, MAPRE1, MARCHF5, MARCKS, MARK4, MAT2A, MATCAP1, MAVS, MBNL1, MBP, MCHR1, MCM4, MCM6, MDC1, MDFI, MDGA1, MDN1, ME1, MEA1, MED19, MED23, MEDAG, MEF2C, MEF2D, MEIS3, MERTK, METTL21A, METTL25B, MFAP4, MFGE8, MFSD6L, MGME1, MGP, MICAL1, MID2, MIX23, MKI67, MKKS, MKLN1, MLLT10, MLLT11, MLLT3, MLX, MMD, MME, MMP11, MMP14, MMRN2, MOB3C, MOB4, MOCS1, MOG, MORC4, MORF4L1, MPC2, MPHOSPH10, MRGPRF, MRM1, MRPL21, MRPL46, MRPL52, MRPL9, MRPS11, MRPS18B, MRPS18C, MRRF, MRS2, MS4A7, MS4A8, MSH2, MSL3, MSN, MSRB1, MSTN, MT1A, MT1G, MT1M, MT2A, MTCH1, MTCP1, MTDH, MTERF2, MTERF3, MTHFD1, MTHFR, MTHFS, MTIF2, MTMR1, MTREX, MTRF1, MTURN, MTUS1, MTX3, MUC13, MUC20, MUTYH, MVK, MX2, MXI1, MYBPC2, MYBPH, MYC, MYCN, MYD88, MYEOV, MYG1, MYH4, MYH8, MYL11, MYL6, MYL6B, MYLIP, MYLK, MYO10, MYOD1, MYOF, MYORG, MYOT, MYOZ3, MZT2B, N4BP2, N4BP2L1, NAA15, NAA16, NAA50, NACC2, NALCN, NAPRT, NARS2, NAXE, NCAPH2, NCEH1, NCF2, NCF4, NCK1, NCKAP1L, NCLN, NCOA4, NDST2, NDUFA12, NDUFA2, NDUFA5, NDUFAF6, NDUFB11, NDUFB9, NDUFS8, NDUFV3, NEB, NECAP2, NELFCD, NEURL2, NEURL4, NEXN, NFATC3, NFATC4, NFIA, NFIC, NFIL3, NFIX, NFKBIB, NFKBIL1, NFYC, NGB, NGLY1, NHLRC2, NIBAN1, NIPSNAP3A, NKAIN2, NKIRAS1, NKTR, NLE1, NLRC3, NLRC5, NLRP1, NME3, NME4, NMI, NNAT, NOC3L, NODAL, NOS2, NOTCH4, NOTO, NPEPL1, NPL, NPM2, NPW, NQO1, NR1D2, NR2F1, NR2F2, NR5A1, NRAP, NREP, NRN1, NSA2, NSD1, NSF, NSFL1C, NT5DC1, NT5E, NTN1, NTN4, NUDT12, NUDT9, NUF2, NUP155, NUP35, NUP43, NUP93, NUTF2, NUTM2D, OAT, OAZ3, OBSCN, OCIAD2, OCRL, ODAD4, ODC1, OLA1, OPLAH, OPRD1, OPTN, OR1J4, ORAI3, ORC4, OSBP2, OSBPL1A, OSBPL6, OSER1, OSGEP, OSGEPL1, OSR1, OSTF1, OTULIN, OXSR1, OXTR, P2RY1, P2RY2, PABPC1, PABPC1L, PABPC4, PABPN1, PACS1, PADI2, PAFAH1B1, PAFAH1B3, PAGR1, PAIP1, PAK1, PAK1IP1, PAK4, PALM2AKAP2, PAMR1, PAN2, PAPOLA, PAQR4, PAQR6, PARD6A, PARP1, PATJ, PATZ1, PAX5, PBX1, PCCA, PCDH10, PCDH20, PCDHB10, PCDHGC3, PCIF1, PCMT1, PCMTD1, PDAP1, PDCD11, PDCD4, PDCD6IP, PDCL, PDGFRB, PDIA5, PDK1, PDK3, PDLIM5, PDZD2, PEDS1, PELI1, PEX11B, PFDN1, PGAM1, PGAM2, PGAP2, PGBD1, PGD, PGGHG, PGLYRP1, PGM1, PGM2L1, PGPEP1, PGRMC2, PHACTR3, PHF12, PHF20L1, PHF3, PHF5A, PHKA1, PHLDA2, PHYH, PIEZO1, PIGL, PIGY, PIK3C3, PIK3R2, PIK3R5, PIKFYVE, PIN1, PIP4K2A, PIWIL4, PKDREJ, PKIB, PKN1, PKN2, PKNOX1, PLA2G12A, PLA2G15, PLA2G4A, PLAAT3, PLAT, PLAU, PLAUR, PLEKHA1, PLEKHB1, PLEKHF1, PLEKHF2, PLEKHG6, PLEKHM2, PLEKHO1, PLEKHO2, PLN, PLPP4, PLPP5, PLTP, PLXNB1, PLXNC1, PMEPA1, PMM1, PMS1, PNISR, PNKD, PNMA8A, PNN, PNPLA8, POGK, POLA2, POLM, POLR1H, POLR2G, POLR3D, POLR3H, POMGNT1, POMP, PON1, PON2, PON3, POPDC1, POPDC2, POSTN, POU2AF1, POU2F1, PPARD, PPFIBP2, PPIG, PPM1L, PPME1, PPP1CB, PPP1R13B, PPP1R13L, PPP1R18, PPP1R27, PPP1R2B, PPP1R3A, PPP2R5A, PPP2R5C, PPP2R5D, PPP3CC, PPP4R1, PPP4R3A, PPP6C, PPP6R3, PPRC1, PRADC1, PRCC, PRCP, PRDM4, PRDX1, PRDX3, PRDX4, PRIM2, PRIMA1, PRKAB1, PRKAG3, PRKAR2A, PRKCB, PRKCQ, PRKN, PRKRIP1, PRMT3, PRNP, PROS1, PROSER3, PRP4K, PRPF40A, PRPF6, PRRT4, PRSS2, PSAP, PSCA, PSEN1, PSMA3, PSMA4, PSMB6, PSMB8, PSMC3IP, PSMD1, PSMD13, PSME1, PSME2, PSMG4, PSRC1, PTAR1, PTBP2, PTBP3, PTCD3, PTGDS, PTGER1, PTGFRN, PTGR1, PTK2B, PTK7, PTPN11, PTPN9, PTPRG, PTS, PUF60, PUM1, PWWP2A, PXDN, PXMP2, PYCR2, PYGM, PYGO1, QDPR, QKI, R3HDM1, R3HDM4, RAB11A, RAB11FIP5, RAB12, RAB1B, RAB28, RAB2A, RAB35, RAB3A, RAB3GAP2, RABGGTA, RACK1, RAD18, RAD21, RALGAPB, RALY, RAMP1, RANBP9, RAP1A, RAP2A, RAP2B, RASA2, RASGEF1A, RASGRP3, RASSF2, RASSF5, RBBP6, RBBP8, RBFOX1, RBKS, RBM33, RBM34, RBM47, RBM4B, RBM5, RBM8A, RBP1, RBP3, RBP4, RBP5, RC3H1, RCBTB2, RCL1, RCSD1, RDH16, RDX, REEP3, RELT, RFC3, RFTN1, RFTN2, RFX6, RGL2, RGN, RGS10, RGS8, RHBDD2, RHBDD3, RHBG, RHEB, RHOB, RHOBTB1, RHOH, RHOU, RIC8A, RIMBP2, RIOX2, RIPK2, RIPK3, RIPOR2, RIPPLY1, RITA1, RNASE6, RNASET2, RNF115, RNF139, RNF14, RNF187, RNF213, RNF214, RNF217, RNF220, RNF25, RNF5, RNF7, ROCK2, ROR2, RPAIN, RPAP3, RPL10, RPL10A, RPL11, RPL12, RPL14, RPL15, RPL18, RPL21, RPL22, RPL23, RPL23A, RPL24, RPL26, RPL26L1, RPL27, RPL28, RPL3, RPL30, RPL31, RPL32, RPL34, RPL35, RPL36, RPL36A, RPL36A-HNRNPH2, RPL36AL, RPL37A, RPL4, RPL41, RPL5, RPL6, RPL7, RPL8, RPLP0, RPLP1, RPN2, RPP30, RPP38, RPRD1B, RPS10, RPS11, RPS12, RPS13, RPS14, RPS15, RPS15A, RPS16, RPS17, RPS18, RPS19, RPS20, RPS21, RPS23, RPS24, RPS25, RPS26, RPS27L, RPS29, RPS3, RPS3A, RPS4X, RPS6, RPS6KA1, RPS6KB1, RPS7, RPS8, RPSA, RPSA2, RRAD, RRAGD, RRBP1, RRS1, RSAD1, RSBN1, RSF1, RSPH14, RSRC2, RTCA, RTF1, RTN3, RTN4, RUFY2, RUNX1T1, RUNX3, RXFP1, RXFP4, RXRB, RXRG, RYR1, RYR2, RYR3, S100A1, S100A10, S100A11, S100A14, S100A16, S100A6, S100B, SACM1L, SAMD4A, SAMHD1, SAMSN1, SAP130, SART1, SART3, SAT1, SATB1, SBDS, SCARA5, SCARB1, SCMH1, SCML4, SCN1B, SCYL3, SDC2, SDCBP, SDE2, SDF2, SEC23A, SEC23B, SECISBP2, SEL1L3, SELENOM, SELENON, SELENOP, SELENOS, SEMA6C, SEMA6D, SENP5, SENP7, SEPHS1, SEPTIN1, SEPTIN11, SEPTIN9, SERGEF, SERINC2, SERINC4, SERPINA1, SERPINB1, SERPING1, SERPINI1, SETBP1, SETD2, SETD9, SEZ6, SF3B1, SFN, SFRP2, SFSWAP, SFT2D1, SFXN4, SGCB, SGCE, SGMS1, SGSH, SGSM1, SGTA, SH2D2A, SH2D3C, SH3BP2, SH3PXD2B, SH3TC2, SHISA5, SHLD1, SHPRH, SIAH2, SIGIRR, SIM1, SIPA1, SIPA1L1, SIRAL2, SIRPA, SIX1, SKAP2, SLBP, SLC10A7, SLC11A1, SLC11A2, SLC12A9, SLC16A10, SLC16A8, SLC1A3, SLC22A4, SLC22A6, SLC25A19, SLC25A21, SLC25A36, SLC25A39, SLC25A44, SLC25A51, SLC25A6, SLC26A6, SLC28A1, SLC30A5, SLC31A2, SLC35A2, SLC35A5, SLC35B2, SLC35D1, SLC38A5, SLC39A11, SLC39A5, SLC39A7, SLC3A1, SLC43A3, SLC48A1, SLC49A4, SLC4A1, SLC4A3, SLC5A10, SLC5A4, SLC6A1, SLC7A2, SLC7A5, SLC7A7, SLC8B1, SLC9A1, SLCO2B1, SLF1, SLIRP, SLITRK4, SLN, SLPI, SMAD5, SMAD9, SMAP2, SMARCA1, SMARCD3, SMC1A, SMC3, SMG6, SMG7, SMG9, SMIM19, SMIM45, SMIM7, SMPDL3A, SMTNL2, SMURF1, SMYD1, SMYD3, SNAPC3, SNN, SNRPA, SNRPA1, SNRPD3, SNRPG, SNRPN, SNU13, SNUPN, SNW1, SNX16, SNX9, SOCS1, SOCS3, SOD2, SON, SORBS1, SORBS2, SORBS3, SORT1, SOX11, SOX6, SOX7, SOX9, SP1, SP2, SP3, SP7, SPAG5, SPAG7, SPARC, SPATA18, SPATA24, SPATA32, SPATA6, SPATS2, SPATS2L, SPEN, SPIDR, SPOCK1, SPOCK2, SPOCK3, SPRY2, SPTBN1, SQSTM1, SRC, SRCAP, SRCIN1, SRGN, SRI, SRL, SRPK1, SRPK3, SRPX, SRPX2, SRSF11, SSBP2, SSR2, SSR4, ST13, ST3GAL4, ST3GAL6, ST6GALNAC4, ST7, ST7L, ST8SIA2, ST8SIA4, STAM, STAM2, STAP1, STARD10, STARD13, STAT2, STAT3, STC1, STEAP3, STRIP1, STT3B, STX11, STX2, STXBP2, STXBP3, STXBP6, SUDS3, SUGCT, SUGP2, SULF2, SUN2, SUPT6H, SUPT7L, SURF1, SURF2, SURF4, SUSD4, SUSD6, SVBP, SWAP70, SYCP3, SYK, SYNE2, TAB2, TAB3, TACC1, TADA2A, TADA2B, TAF13, TAL2, TANC2, TANGO2, TAOK3, TAP1, TARBP1, TAS1R3, TBC1D1, TBC1D10A, TBC1D16, TBC1D20, TBX2, TBX21, TBXA2R, TBXAS1, TCEANC, TCERG1, TCF4, TCHP, TCTN1, TDRD10, TDRD3, TEAD1, TECR, TECRL, TEK, TENT4A, TENT4B, TENT5A, TERF2, TES, TESK1, TET1, TEX12, TEX44, TEX9, TFB1M, TFF2, TG, TGFB1, TGFB2, TGFBI, TGFBR2, THAP12, THAP9, THBS1, THBS3, THOC2, TIAL1, TIAM1, TIGD1, TIMP1, TJP3, TLK2, TLNRD1, TLR1, TLR2, TLR4, TM2D2, TM9SF2, TMBIM6, TMCC2, TMCC3, TMCO1, TMED10, TMED8, TMEM108, TMEM126B, TMEM128, TMEM135, TMEM145, TMEM147, TMEM163, TMEM168, TMEM177, TMEM178A, TMEM181, TMEM212, TMEM215, TMEM223, TMEM237, TMEM240, TMEM242, TMEM256, TMEM273, TMEM38B, TMEM41A, TMEM42, TMEM59, TMEM62, TMEM70, TMEM8B, TMF1, TMOD4, TMSB10, TMSB4X, TMUB1, TNF, TNFAIP6, TNFRSF11A, TNFRSF1B, TNFRSF21, TNFSF12, TNK2, TNNC2, TNNI2, TNNT2, TNNT3, TNPO1, TNPO3, TNXB, TOE1, TOMM22, TOMM34, TOMM5, TOMM70, TOP1, TOPORS, TOR4A, TOX4, TP53INP2, TPD52, TPD52L2, TPGS2, TPM4, TPR, TPRA1, TPRKB, TPT1, TRABD, TRAF4, TRAF6, TRAFD1, TRAK1, TRAM1, TRAM2, TRAP1, TRAPPC10, TRAPPC14, TRAPPC5, TRAPPC9, TRARG1, TRDN, TREM2, TREX1, TRIM10, TRIM13, TRIM26, TRIM28, TRIM3, TRIM46, TRIO, TRMO, TRMT11, TRPT1, TRPV4, TSC1, TSC22D2, TSEN15, TSKS, TSLIG3C, TSPAN12, TSPAN14, TSPAN33, TSPAN6, TSPAN7, TSPO, TSPYL1, TSR1, TSR3, TSTD2, TTBK2, TTC14, TTC28, TTC32, TTC39A, TTC39C, TTC7A, TTC8, TTC9, TTLL1, TTN, TTYH2, TTYH3, TUBA1A, TUBA1B, TUBA8, TUBB2A, TUFM, TULP3, TULP4, TUT4, TUT7, TWSG1, TXNIP, TXNL4A, TYK2, TYROBP, TYW2, UBA52, UBE2J2, UBE2M, UBE2O, UBE2Q1, UBE2Q2, UBE2V1, UBE4A, UBN2, UCHL1, UHMK1, ULK4, UNC119B, UNC45A, UNC5C, UQCC5, UQCRB, UQCRC1, URAD, UROC1, USF2, USF3, USP13, USP14, USP15, USP30, USP33, USP47, USP48, USP7, USP8, UTF1, UTP18, UXS1, VAMP3, VANGL1, VAPA, VASH2, VAT1, VAT1L, VAV1, VAV2, VAV3, VCAM1, VCAN, VCP, VDAC1, VDR, VGLL3, VIM, VIRMA, VOPP1, VPS13A, VPS28, VPS37A, VPS39, VSIG4, VSTM4, VTI1A, VTI1B, VWA3A, VWA5B1, VWA5B2, VWA7, WASL, WDFY3, WDFY4, WDHD1, WDR12, WDR18, WDR3, WDR36, WDR44, WDR46, WDR47, WDR54, WDR62, WDR76, WDR81, WFDC1, WFDC5, WFS1, WHAMM, WHR1, WIPI2, WRN, WWP2, WWTR1, XCL1, XIRP2, XYLB, YBX1, YBX2, YME1L1, YPEL1, YTHDF1, YTHDF3, YWHAE, YWHAG, YWHAQ, YWHAZ, ZAR1, ZBTB14, ZC3H15, ZCCHC10, ZCCHC17, ZCCHC8, ZDHHC8, ZFAND1, ZFAND2B, ZFAND3, ZFAND4, ZFAND6, ZFAT, ZFP36L1, ZFP36L2, ZFPM1, ZFPM2, ZFTRAF1, ZFY, ZFYVE21, ZNF146, ZNF174, ZNF217, ZNF236, ZNF25, ZNF280D, ZNF281, ZNF292, ZNF326, ZNF335, ZNF33B, ZNF410, ZNF414, ZNF420, ZNF512, ZNF518B, ZNF524, ZNF532, ZNF638, ZNF652, ZNF671, ZNF674, ZNF677, ZNF750, ZNF75A, ZNF75D, ZNF76, ZNF839, ZNHIT1, ZNHIT6, ZRANB2, ZSWIM6, ZUP1, ZYX

Column: 12864_2017_3639_MOESM2_ESM.xlsx-Feuil1-Unnamed_6
Genes (1052): ABCA4, ABCF1, ABCG2, ABI2, ACADSB, ACBD5, ACER3, ACKR3, ACO2, ACOD1, ACOT13, ACOT4, ACOX1, ACOX3, ACP3, ACP5, ACSL3, ACTR3, ACTR6, ACY1, ADAM17, ADAM28, ADAM9, ADAMTS5, ADCY4, ADD3, ADGRA3, ADGRE1, ADGRE3, ADRB1, AFAP1L2, AFDN, AFM, AGT, AGTR1, AHNAK, AIRE, AKAP19, AKAP5, AKR1C4, ALDH9A1, ALG1, ALG2, ALG9, ALKBH3, ALOX12, ALOX5AP, ALPK3, AMFR, AMOTL1, AMOTL2, AMT, ANAPC16, ANAPC7, ANK1, ANKHD1, ANKRD35, ANKRD9, ANKS1A, ANO10, ANO6, ANXA5, AP5M1, APCS, APOA1, APOF, APP, ARF5, ARFIP1, ARHGAP35, ARHGEF10L, ARHGEF28, ARHGEF7, ARID3B, ARL2BP, ARL6IP5, ARMH3, ARSG, ASCC1, ASH1L, ASPG, ATP1B3, ATP2A2, ATP2A3, ATP5PO, ATP6V0A1, ATP6V1G1, ATP6V1G2, ATP7A, ATXN10, AZGP1, BACE2, BANK1, BBOX1, BCAS1, BCAT1, BCL11A, BCL2L12, BCL3, BEND5, BEX2, BHMT2, BIN1, BLCAP, BMP5, BNIP3L, BPHL, BST2, BTBD1, BTBD9, BTG3, BTN2A2, BTNL8, C10orf88, C1QA, C1QTNF2, C1QTNF5, C1orf21, C1orf50, C4orf33, C6orf62, C6orf89, C8A, C8B, C8orf34, C8orf76, CA11, CA12, CACHD1, CALHM2, CALM1, CALU, CAMK2D, CAMK2N1, CANX, CAPNS1, CAPSL, CARF, CARMIL1, CASK, CAST, CATSPERG, CAV2, CAVIN3, CBX4, CCDC125, CCDC18, CCDC22, CCDC30, CCDC43, CCDC47, CCDC85B, CCHCR1, CCK, CCL14, CCL24, CCL5, CCN1, CCR1, CCS, CD180, CD247, CD2AP, CD300C, CD40, CD63, CD81, CD96, CDC25A, CDC50A, CDC50B, CDH13, CDH23, CDK5, CDK6, CDKAL1, CDKN2D, CDON, CEBPB, CENATAC, CEP128, CEP162, CERT1, CETN2, CFAP418, CFAP68, CFAP95, CFI, CFP, CHD5, CHST1, CIAO2A, CIBAR1, CIZ1, CLASP1, CLDN1, CLEC2D, CLEC3B, CLEC7A, CLK4, CLSTN1, CLTC, CLU, CMBL, CMTM3, CNIH4, CNKSR3, CNN3, COL14A1, COL16A1, COL18A1, COL1A2, COL21A1, COPB2, COQ3, COQ5, COQ7, COX4I2, COX6B1, CPQ, CPSF3, CPSF4, CRABP1, CROT, CRYZL1, CSK, CSTF1, CTNNBL1, CTSA, CTSC, CUX2, CXCL14, CXCR6, CYB561, CYB561A3, CYB5B, CYB5R3, CYBB, CYCS, CYGB, CYP1A2, CYP20A1, CYP24A1, CYP26A1, CYP2J2, CYP3A4, CYP3A5, CYP4F2, CYS1, DAO, DCAF11, DCAKD, DCDC2, DCLRE1A, DCPS, DCTPP1, DDA1, DDX10, DDX20, DECR2, DEK, DENND1A, DERL2, DESI1, DHRS1, DHRS7, DHX16, DHX33, DIAPH3, DIS3L, DLGAP3, DMAC1, DMD, DMRT2, DNAJC25-GNG10, DNPH1, DNTTIP2, DOK2, DSE, DST, DTNBP1, DTWD2, DTX1, DUSP8, DYNC1LI2, DZIP1, EBI3, ECHDC1, ECHDC3, ECRG4, EEF1A1, EFCAB11, EIF1AX, EIF2B4, EIF5, EMC9, ENAH, ENO3, ENO4, ENPEP, ENPP6, ENSA, ENTPD3, ENTREP1, EPAS1, EPB41L3, EPCAM, EPS8L3, ERMP1, ERP29, EVI5, EXT1, F10, F13A1, F13B, FAAH, FADD, FAM111B, FAM13A, FAM149B1, FAM170A, FAM180A, FAM193B, FAM204A, FAM20A, FAM24A, FAM53B, FAM8A1, FAM91A1, FANCG, FARP2, FAS, FBLN5, FBN3, FBXL5, FBXO42, FCER1G, FDX1, FGF13, FGF14, FGL1, FGR, FHIP2B, FLI1, FLNB, FLOT1, FLRT3, FMO3, FOXN3, FRY, FRZB, FTCD, FYB2, GADD45G, GALM, GATA3, GATA4, GBA3, GBE1, GBP4, GCK, GCKR, GCLM, GCNT1, GCSH, GFER, GFRA2, GHITM, GIMAP7, GINS2, GLIPR1, GLOD5, GLP2R, GLUL, GMDS, GMPR2, GNA13, GNAZ, GNE, GNG10, GNRHR, GNS, GOLGA3, GOLGA5, GORASP1, GPAT4, GPATCH1, GPBP1L1, GPR83, GPX3, GRB14, GRN, GTPBP2, GUCY1A1, GUCY2C, GZMH, H2AZ1, H2BC15, H2BC5, HABP2, HACD3, HBEGF, HCK, HDAC7, HEATR1, HEATR4, HEATR5A, HEATR5B, HEBP2, HELQ, HERC1, HEXB, HFE, HGFAC, HIP1R, HLA-A, HLA-B, HLA-C, HMCES, HMG20A, HNRNPH3, HOMER2, HPN, HPS6, HPSE, HS2ST1, HSD11B1, HSD17B4, HSDL2, HSPA12A, HSPA1L, HSPA2, HSPB1, HSPE1, HTRA1, HTRA4, HYI, IAH1, ICA1L, ICAM3, ID4, IDH3A, IDO2, IER3, IFNA8, IFNAR2, IFNGR1, IFT52, IGBP1, IGSF11, IGSF5, IL10, IL10RB, IL11RA, ILRUN, IMPA1, INIP, INO80C, INPP1, IRAK1BP1, IRF2, ISCA1, ITGAE, ITGB2, ITGB5, ITIH3, ITM2B, ITSN1, IVD, IYD, JAK2, JAM2, KBTBD6, KCNA3, KCND3, KCNK5, KCNQ3, KHDRBS3, KIAA0232, KIAA1217, KLC4, KLHL27, KRT7, L3MBTL2, LAMB1, LATS1, LCAT, LCOR, LGALS3, LGALS8, LHFPL2, LIFR, LILRB5, LIMD2, LIN28A, LINGO1, LIPC, LIX1L, LMF1, LMO4, LMTK2, LOXL2, LPGAT1, LRCH1, LRRC40, LRRIQ3, LSMEM2, LTBP1, LTBP2, LTO1, LY75, LZTFL1, LZTS2, MACO1, MADCAM1, MAGEH1, MAGI3, MAL, MAN1A2, MAN2C1, MANEA, MANSC1, MAP1A, MAP3K20, MAP4K4, MASP2, MAST4, MATCAP1, MATN2, MBD3, MCAT, MCF2L, MCOLN1, MEF2C, MERTK, METTL21A, METTL27, MFAP2, MFGE8, MFSD6L, MGST2, MIS12, MITF, MIX23, MKI67, MLLT3, MLX, MMD, MMP14, MMP16, MMP24, MOB3C, MORN4, MPV17L2, MRC2, MRPL52, MRPL9, MRPS31, MSX1, MT3, MTERF3, MTFP1, MTHFD1, MTHFS, MTIF3, MTMR9, MTSS1, MTSS2, MUTYH, MYDGF, MYH7, MYL6, MYO1B, MYPOP, N4BP2, N4BP2L1, NAA16, NAALADL2, NADK2, NAGLU, NAV1, NAV3, NCF1, NCKIPSD, NDUFB2, NDUFB6, NDUFB9, NEB, NEK3, NEK7, NELL2, NES, NEURL1B, NEURL2, NFATC4, NFKB1, NFYB, NFYC, NGEF, NHLRC3, NHS, NIPSNAP1, NKAIN3, NKIRAS1, NLE1, NLRC5, NME2, NME4, NMI, NMT2, NPAS2, NPEPL1, NPW, NR1I3, NRN1, NT5DC1, NT5DC3, NTN1, NTRK1, NUDT14, NUMB, NUP160, NUP43, NXT2, OAZ3, OBSCN, OBSL1, OCRL, ONECUT1, OPHN1, OPTN, ORC4, OSBPL3, OSGIN2, OTOG, OXNAD1, OXTR, P2RY1, PABPC1, PABPC1L, PACRGL, PAG1, PAGR1, PANK1, PANK3, PARD3, PARVG, PATJ, PBK, PCIF1, PCM1, PDCD11, PDCD4, PDK1, PDXK, PDZK1IP1, PEDS1, PELP1, PEPD, PEX6, PFN2, PGC, PGLYRP2, PGPEP1, PGRMC2, PHLDB1, PHYH, PIGL, PIGR, PIGT, PIK3CG, PIK3R5, PIKFYVE, PITPNC1, PITX2, PKIA, PKNOX1, PLA2G12A, PLA2G4A, PLA2G7, PLAAT3, PLCD3, PLEC, PLEKHA1, PLEKHA3, PLEKHG5, PLK3, PMEPA1, PNISR, PNKD, PNOC, PNPLA6, POC1B, POFUT1, POLD2, POLM, POLR2G, POLR3D, POLR3H, POMP, PON1, PON2, PON3, POSTN, PPIG, PPM1F, PPP1R11, PPP1R18, PPP1R21, PPP1R35, PPP1R36, PPP1R3D, PPP3CA, PPP4R3A, PPP6R3, PRAF2, PRCP, PRDM4, PRDX1, PRDX3, PREP, PRKD1, PRKRA, PRLR, PRR22, PRRX2, PSAP, PSEN1, PSEN2, PSMA3, PSMB10, PSMB9, PSMC3IP, PSMD1, PSME2, PTDSS1, PTGES2, PTGR1, PUS7, QTGAL, RAB28, RAB29, RAB35, RAB3GAP1, RAMAC, RAMP1, RAP1A, RAP1GDS1, RAPGEF4, RBFA, RBM47, RBM8A, RCC1, RDX, RET, RETREG1, RFC3, RFLNB, RGL2, RGS12, RGS5, RHBDD3, RHOC, RHOH, RIMBP2, RINT1, RNASEK, RNASET2, RNF144B, RNF187, RNF32, RNF39, ROBO1, ROBO2, RPGRIP1, RPL14, RPL26, RPL35, RPL6, RPP38, RPS10, RPS13, RPS18, RPS25, RRAS, RSAD1, RSPO2, RTKN, RTN3, RXRB, S100B, SACK1F, SAMD5, SAMHD1, SAMSN1, SAR1B, SATB1, SATB2, SAV1, SCAMP5, SCMH1, SCT, SDC3, SDC4, SDE2, SECISBP2, SEL1L3, SELL, SEPHS2, SEPTIN1, SERGEF, SERINC3, SERPINA11, SERPINA5, SERPINB7, SETBP1, SETD1B, SETD9, SF3A3, SFXN4, SGK2, SGMS1, SH2B2, SH3BGRL2, SHLD2, SIGLEC1, SIK3, SIRPA, SIRPB1, SIRT4, SLA, SLAIN2, SLC12A4, SLC15A2, SLC19A1, SLC22A15, SLC22A23, SLC24A2, SLC25A17, SLC25A27, SLC25A36, SLC25A37, SLC25A6, SLC2A2, SLC35A2, SLC35A5, SLC35B2, SLC35F3, SLC5A10, SLC7A2, SLC7A9, SLCO2B1, SLPI, SMAD4, SMAD9, SMIM7, SMS, SMYD3, SNCAIP, SNU13, SNX10, SNX14, SNX19, SNX20, SNX7, SOCS4, SOD2, SOWAHD, SP3, SPARC, SPARCL1, SPATA20, SPINK5, SPON2, SPP2, SPRY2, SPRY3, SPTBN5, SQSTM1, SRC, SRI, SRPX, SRSF1, ST3GAL1, ST3GAL4, ST3GAL5, ST8SIA4, STAM, STAM2, STAP1, STARD10, STARD4, STAT5A, STEAP4, STRN, STT3A, STX11, STX2, STXBP1, STXBP5, SUDS3, SULT1A1, SULT1A4, SUMO2, SURF1, SUSD4, SUSD6, SYAP1, SYNE2, TACC1, TACC2, TAF1A, TAFA3, TALDO1, TANGO2, TANK, TAOK3, TAP1, TARP, TAS1R3, TBC1D20, TBC1D2B, TBR1, TBX5, TCF4, TCHHL1, TECPR2, TENT4B, TERF1, TET2, TEX12, TEX13B, TFB1M, TGFBR1, TGFBR3, THAP12, THSD7A, TIGD1, TIMP3, TINF2, TIPE2, TJAP1, TLN2, TLR5, TM4SF18, TMBIM6, TMED8, TMEM106C, TMEM161B, TMEM176B, TMEM181, TMEM184A, TMEM216, TMEM273, TMEM39A, TMEM63A, TMEM65, TMEM68, TMEM8B, TMSB4X, TNFRSF1A, TNFSF13, TNFSF13B, TOMM20L, TOMM5, TPD52, TPMT, TPO, TPRKB, TRAF2, TRAF3, TRAF6, TRAK1, TRAP1, TRD, TRIM10, TRIM13, TRIM25, TRIM26, TRIM38, TRIM39, TRIO, TRMT9B, TRPM3, TRPT1, TRUB1, TSLIG1, TSPYL6, TSSK4, TTC21A, TTC23L, TTC32, TTLL1, TUT7, TXNL4A, TYK2, UBA6, UBALD2, UBE2E2, UBE2V1, UBE3D, ULK4, UNC5CL, UQCRB, USP2, USP30, USP33, UTP11, UTP15, VAV3, VPREB1, VSIG4, WASF3, WASHC4, WDFY3, WDHD1, WDR11, WDR46, WLS, WWP1, XCL1, XPNPEP2, XPO5, YARS1, YME1L1, YWHAG, YWHAZ, ZAR1L, ZBTB10, ZBTB38, ZBTB49, ZC3H15, ZDHHC3, ZFAND1, ZFAT, ZFHX2, ZFHX4, ZNF174, ZNF211, ZNF274, ZNF3, ZNF335, ZNF33B, ZNF410, ZNF512, ZNF672, ZNF674, ZNF687, ZNF703, ZNRF4, ZSCAN16, ZSCAN2
